Paper: PMC12685885 (part 12 of 13)
Source: Rummagene, which extracts columns of genes from supplementary tables. Genes are given as human symbols even where the study used another organism, and not in the table's order.

Column: Table1.xlsx-Table_S9-Lambrechts_NSCLC_C6
Genes (25): A2M, ADH1B, AOC3, CCN1, CCN2, CFD, DST, ELN, FHL1, FMO2, G0S2, GPX3, INMT, LTBP4, MACF1, MAMDC2, MFAP4, NPNT, PRELP, PTGDS, SCN7A, SELENOP, TIMP3, USP53, VEGFD

Column: Table1.xlsx-Table_S9-Lambrechts_NSCLC_C7
Genes (10): ALDH1A3, C3, CCL2, DKK1, NFKBIA, PTX3, SERPINB2, SLC20A1, SOD2, TNFRSF12A

Column: Table1.xlsx-Table_S9-Liu_PRAD_apCAF
Genes (68): AGR2, AMACR, ATP5MC2, BCAM, CD24, CD69, CD74, CLDN3, CLDN7, CLSTN2, COL9A2, DDIT4, DNAJB1, EEF1G, EEF2, ELF3, EPCAM, ERG, F3, FBP1, FOLH1, HLA-DRA, HLA-DRB1, HOXB13, HPN, HSPA1A, HSPA1B, HSPA6, HSPA8, HSPE1, IFI30, IL7R, JPT1, KLK11, KLK2, KLK3, KLK4, KRT18, KRT8, LRRC26, MARCKSL1, MLPH, MT-CO1, MT-CO2, MT-ND3, NACA, NPY, OCIAD2, OR51E1, PPDPF, PPFIA2, PRAC1, PRSS8, RACK1, SFN, SLC45A3, SMIM22, SPDEF, SRGN, SYNGR2, SYTL1, TACSTD2, TMC5, TPD52, TRPM4, TSPAN13, TSTD1, VAMP8

Column: Table1.xlsx-Table_S9-Liu_PRAD_CAF_negprognosis
Genes (5): AEBP1, ALDH1A1, ASPN, BGN, COL1A1

Column: Table1.xlsx-Table_S9-Liu_PRAD_CAF_prognosis
Genes (46): AEBP1, ALDH1A1, ASPN, BGN, C1R, CDH11, COL18A1, COL1A1, COL1A2, COL3A1, COL4A2, COL5A1, COL8A1, CTHRC1, CTSK, DIO2, ELN, FBLN5, FN1, GAS6, GGT5, HTRA1, IGFBP7, ISLR, MFAP2, MFAP4, MFGE8, MGP, MOXD1, MXRA8, OAF, PAGE4, PDGFRB, PKIG, PRELP, RASD1, RCN3, SERPINE2, SFRP2, SFRP4, SPARC, SULF1, THY1, TIMP2, VCAN, VIM

Column: Table1.xlsx-Table_S9-Liu_PRAD_iCAF
Genes (172): ADD3, ADIRF, ADM, AK3, AKR1C1, AKR7A2, ALDH1A1, ALDH1A2, ALDH1A3, ALDH2, ANXA2, ANXA4, ARL6IP5, ATP5MJ, BDH2, BLVRB, C1S, C1orf21, C7, CCDC80, CD59, CES1, CETN2, CFD, CFH, CHRDL1, CIRBP, CLU, COCH, COL14A1, CPQ, CPVL, CRISPLD2, CRYAB, CST3, CTSF, CTSH, CTSK, CXCL12, CYB5R3, DCN, DGUOK, DKK3, DPT, EFEMP1, EIF4A2, EMP3, EPHX1, FABP5, FAIM2, FBLN1, FBLN2, FBXO17, FCGRT, FGF7, FKBP9, FOXF1, FTL, FXYD6, GABARAPL2, GADD45G, GAS6, GLT8D2, GLUL, GPM6B, GPNMB, GPX3, GSN, GSTM3, GSTM5, GYPC, HACD3, HSD11B1, HSPB6, ID1, ID2, ID3, IFI35, IGF1, IGFBP6, INMT, IP6K2, ISL1, ITM2B, KLF4, LAPTM4A, LDHB, LGALS3, LGALS3BP, LRPAP1, LY6E, MAMDC2, MATN2, MDK, MGST1, MITF, MMP2, MMP23B, MT-ND4, MYL6B, NBL1, NDNF, NDUFS4, NPC2, OAT, OGN, OLFML1, OMD, PAGE4, PARVB, PCOLCE2, PEBP1, PGF, PGRMC1, PID1, PIGT, PLAC9, PLBD1, PLD3, PLPP3, PLTP, PODN, PRCP, PRNP, PRRX1, PRSS23, PSAP, PTN, QSOX1, RAI2, RARRES2, RGS2, RHOBTB3, RILPL2, RNASE4, RORB, RPA2, RPRM, S100A4, SCPEP1, SDHD, SEC62, SELENOP, SERPINF1, SERPING1, SFRP1, SH3BGRL, SH3BP5, SLC22A17, SMIM26, SMOC1, SMPDL3A, SNAI2, SOCS2, SOD3, SPARCL1, SPART, SPOCK3, SRD5A2, SRPX, ST13, TCEAL7, TCEAL8, TCF21, TCN2, TMCO1, TMEM100, TMEM45A, TSPAN3, UBB, VAMP5, ZFYVE21

Column: Table1.xlsx-Table_S9-Liu_PRAD_myCAF
Genes (63): ACTA2, ALYREF, ANTXR1, BGN, CALD1, CCN2, CD81, CDK2AP1, CNN3, COL12A1, COL16A1, COL18A1, COL1A1, COL1A2, COL3A1, COL4A1, COL4A2, COL5A1, COL8A1, CSRP1, CTHRC1, CTSC, ENC1, FAM20C, FAP, FHL3, FILIP1L, FLNA, FN1, GXYLT2, HOPX, IGFBP7, ITGA1, ITGB1, ITGBL1, MXRA7, MYH11, MYH9, MYL6, MYL9, MYLK, NOTCH3, NPTN, PABPN1, PALLD, PDGFRB, PDLIM3, PMEPA1, PPP1R14B, RAMP1, SERPINE1, SPARC, TAGLN, TGFB1, THBS2, THBS4, TIMP1, TNFRSF12A, TPM1, TPM2, TPM4, UACA, VCAN

Column: Table1.xlsx-Table_S9-Ma_PanCancer_iCAF
Genes (10): APOD, C3, C7, CCL11, CFD, CXCL12, CXCL14, IGF1, ITM2A, MGP

Column: Table1.xlsx-Table_S9-Ma_PanCancer_mCAF
Genes (10): COL10A1, COL11A1, COL1A1, COL1A2, COL3A1, CTHRC1, FN1, MMP11, POSTN, VCAN

Column: Table1.xlsx-Table_S9-Ma_PanCancer_meCAF
Genes (10): ADM, ANGPTL4, BNIP3, ENO1, HILPDA, MMP1, NDRG1, SLC2A1, TMEM158, VEGFA

Column: Table1.xlsx-Table_S9-Ma_PanCancer_pCAF
Genes (10): CENPF, IFI27, IGFBP2, NUSAP1, PLAU, PTTG1, SCG2, STMN1, TOP2A, TUBA1B

Column: Table1.xlsx-Table_S9-Muhl_PanTissue_fibroblast
Genes (42): ADAMTS2, BICC1, C3, CCDC80, CD34, CELF2, COL1A1, COL1A2, COL5A1, DCN, DPEP1, DPT, ENTPD2, FBLN1, FBLN2, GFPT2, GSN, HEG1, HSD11B1, HTRA3, IGFBP6, LOXL1, LPAR1, LSP1, LUM, MEDAG, MFAP4, MFAP5, MGST1, MMP2, NAV1, OLFML3, PCOLCE2, PDGFRA, PI16, RNASE4, S100A10, S100A16, SCARA5, SERPINF1, SLC43A3, UGDH

Column: Table1.xlsx-Table_S9-Muhl_PanTissue_mural
Genes (45): ACTA2, ARHGEF17, ATP1B2, BCAM, CNN1, COX4I2, CSPG4, CYSTM1, DES, EPAS1, ESAM, FILIP1L, FLNA, GJA4, IRAG1, ITGA7, LMOD1, MCAM, MEF2C, MGST3, MOB2, MYH11, MYL9, MYLK, NOTCH3, PCP4L1, PKIG, PPP1CB, PPP1R12A, PPP1R12B, PTP4A3, RASGRP2, RASL12, RBPMS2, RCAN2, RGS4, S1PR3, SNCG, SORBS2, STOM, TAGLN, TINAGL1, TPM1, TPM2, UBA2

Column: Table1.xlsx-Table_S9-Pan_PRAD_CAFs-C0
Genes (460): A2M, ABI2, ACAN, ACTA2, ACTB, ACTG2, ACTN1, ACTN4, ADAMTS1, ADAMTS4, ADAMTS9, ADAP2, ADCY3, ADCY6, ADGRE5, ADGRF5, ADIRF, ADRA2A, AFAP1L2, AIG1, AKAP1, ANGPT2, ANXA6, AOC3, APBB2, APLP2, APOLD1, APP, ARHGAP10, ARHGAP29, ARHGAP42, ARHGEF12, ARHGEF17, ARHGEF7, ARPC1A, ARPC2, ARPC5, ATF3, AVPR1A, B3GNT2, BCAM, BTG2, C11orf96, C1QTNF1, C5orf24, CABIN1, CACNA1C, CACNA1H, CALD1, CALM1, CALM2, CAMK2G, CAMK2N1, CAP1, CAP2, CASQ2, CAV1, CAV2, CAVIN1, CAVIN3, CCDC102B, CCDC107, CCDC3, CCND1, CD151, CD81, CDC42, CDC5L, CDH6, CDKN1A, CDS2, CEBPD, CHCHD10, CHD4, CHURC1, CKB, CLMN, CNN1, COBLL1, COL18A1, COL4A1, COL4A2, COL5A3, CPE, CPM, CRIP1, CRIP2, CRISPLD2, CRTC3, CSDC2, CSNK1E, CSPG4, CSRP1, CSRP2, CTBP2, CYCS, DAAM2, DACT3, DDX24, DDX5, DEK, DEPP1, DES, DGKH, DLC1, DMD, DMPK, DSTN, DYNC1LI2, EBF1, ECE1, ECI1, EDIL3, EDNRA, EFHD1, EGR1, EHBP1L1, EHD2, EIF3K, EIF4A1, EIF4G2, ENAH, ENDOD1, ENTPD1, EPAS1, EPN2, EPS8, ESAM, ETS2, FADS3, FAM13C, FAM162B, FARP1, FAT1, FBLIM1, FBXO32, FGD4, FHL1, FHL5, FILIP1, FILIP1L, FKBP5, FLNA, FOS, FOSB, FOSL2, FOXC1, FOXC2, FRMD3, FRMD4A, FRY, FRZB, GADD45B, GADD45G, GJA4, GJC1, GLA, GNAS, GPR20, GPRC5C, GRK5, GUCY1A1, GUCY1A2, GUCY1B1, H4C3, HACD1, HBB, HES4, HEY2, HEYL, HIGD1B, HIP1, HIPK2, HMGB1, HNRNPU, HOPX, HRC, HRH2, HSDL2, HSP90AB1, HSPB7, ID4, IER2, IER3, IER5L, IMPA2, INF2, INPP4B, INPP5A, IQGAP1, IRAG1, ISYNA1, ITGA1, ITGA3, ITGA7, ITGA8, ITGB1, ITIH5, ITPR1, JADE1, JAG1, JAK1, JUN, JUNB, JUND, KANK2, KAT6B, KCNA5, KCNAB1, KCNE4, KCNMA1, KCNMB1, KIAA0040, KLF2, KLF9, KLHL23, LAMA5, LBH, LDB3, LDLR, LEPROT, LGALSL, LGI4, LHFPL6, LIMS2, LMNA, LMOD1, LPP, LRRFIP1, LTBP1, LZTS1, MACF1, MAP1B, MAP2, MAP3K20, MAP3K7CL, MAP4, MAP7D3, MAPRE2, MCAM, MEF2C, MEF2D, MFGE8, MGLL, MGST2, MGST3, MICAL1, MIDN, MPRIP, MSN, MSRB3, MT1A, MT1E, MT1M, MT2A, MTHFD2, MXD4, MXI1, MYH11, MYH9, MYL6, MYL9, MYLIP, MYLK, MYO1B, MYO1C, MYO1E, MYOCD, NCK2, NDRG2, NES, NET1, NEURL1B, NEXN, NFASC, NFIL3, NIBAN1, NID1, NOL3, NOTCH3, NPNT, NPY1R, NR2F2, NR4A1, NRARP, NRGN, NRIP2, NTRK2, NTRK3, NUCLEOLIN, NUDT4, OAZ2, OGA, OLFML2A, OPA3, PACSIN2, PAG1, PALLD, PARM1, PAWR, PCP4, PDE1A, PDE3A, PDE5A, PDGFA, PDGFRB, PDK4, PDLIM1, PDLIM5, PEAR1, PER1, PGF, PGM5, PHLDA1, PHLDA2, PICALM, PIP5K1B, PLCB4, PLCE1, PLN, PLS3, PLXDC1, PMEPA1, PNRC1, POLR2J3, POMP, PPP1CB, PPP1R12A, PPP1R12B, PPP1R12C, PPP1R14A, PRKG1, PSMB6, PTEN, PTGIR, PTK2, PTMA, PTMS, PTP4A3, PTPRG, RABGAP1, RAP2A, RAPGEF5, RASAL2, RASGRP2, RASL11A, RASL12, RASSF3, RASSF4, RBPMS, RBPMS2, RCAN2, RCSD1, RERGL, RGS16, RGS5, RHOB, RNF152, RNF180, ROCK1, ROCK2, RRAD, RRAS, RSU1, S1PR3, SBSPON, SELENBP1, SEPTIN4, SEPTIN7, SERPINI1, SERTAD1, SET, SGCA, SH3BGRL, SLC12A2, SLC25A3, SLC25A4, SLC25A5, SLC38A1, SLC38A11, SLC7A2, SLCO3A1, SLIT3, SMAP2, SMARCD3, SMC1A, SMOC2, SMTN, SNCG, SNRK, SNTA1, SOCS3, SOD3, SON, SORBS2, SORT1, SPARCL1, SPECC1, SPEG, SRRM2, SRSF3, STAT3, STK38L, STOM, SUSD5, SYNE2, SYNM, SYNPO2, TACC1, TAGLN, TAX1BP1, TBC1D1, TBL1X, TBX2, TESC, TGFB1I1, THOC2, THY1, TIMP3, TINAGL1, TIPARP, TJP1, TLE1, TLN1, TMEM38B, TMEM47, TNS1, TOB2, TPM1, TPM2, TPPP3, TRAF5, TRAK1, TSC22D1, TSC22D3, TSPAN14, TTLL7, TUBB4B, UBA2, UBE2M, UTRN, VASP, VCL, VIM, VPS13D, VSTM4, WDR1, WFDC1, WTIP, XRCC5, YBX3, YPEL2, YWHAB, ZBTB16, ZBTB38, ZEB2, ZFAND5, ZFHX3, ZFP36, ZNF331

Column: Table1.xlsx-Table_S9-Pan_PRAD_CAFs-C1
Genes (705): ABCA8, ABCB1, ABL2, ACTG1, ADAMTS2, AEBP1, AGT, AGTRAP, AHI1, AKR1A1, ALDH1A3, ANGPTL2, ANKH, ANKRD35, ANKRD37, ANTXR1, ANXA1, ANXA2, ANXA5, AP2S1, APOD, APOE, APOL1, APRT, ARF4, ARHGDIA, ARL4C, ARLN, ARPC2, ASPN, ASPSCR1, ATOX1, ATRAID, AZIN2, B3GAT3, B4GALT2, BASP1, BAX, BBLN, BCL7C, BDKRB1, BEX3, BGN, BHLHE41, BICC1, BNC2, BOC, BOK, BPGM, BSG, BST2, C11orf24, C12orf57, C19orf53, C1QTNF4, C1R, C1S, C1orf122, C3, C3orf80, C5orf15, C6orf15, CALR, CALU, CARD16, CASP4, CAVIN1, CAVIN3, CCDC34, CCDC71L, CCDC74A, CCDC85B, CCL26, CCN2, CCN4, CD248, CD276, CD55, CD63, CD68, CD81, CD99, CDC42EP1, CDC42EP5, CDH11, CDKN2A, CDKN2B, CERCAM, CFH, CFI, CHID1, CHPF, CIBAR1, CIMAP1B, CISD1, CKAP4, CLDN11, CLEC11A, CLIC2, CMTM3, CNIH3, CNN2, COL10A1, COL11A1, COL12A1, COL15A1, COL16A1, COL1A1, COL1A2, COL3A1, COL4A1, COL4A2, COL5A1, COL5A2, COL6A1, COL6A2, COL6A3, COL8A1, COLEC12, COMP, COPE, COPS9, COPZ2, COTL1, CPQ, CPXM1, CPXM2, CREB3L1, CST1, CST2, CST3, CSTB, CTDNEP1, CTHRC1, CTSA, CTSB, CTSC, CTSD, CTSK, CTSZ, CXCL14, CXCL2, CYBA, CYBC1, CYBRD1, CYGB, CYP1B1, DAB2, DAD1, DAP, DBN1, DCN, DHRS3, DIO2, DKK3, DMAC1, DNAJC15, DNM1, DNPH1, DPEP1, DPM2, DPP7, DPYSL3, DYNLT1, ECM1, EDF1, EFEMP1, EFEMP2, EGR2, EIF4E2, ELN, ELOB, EMILIN1, EMP1, EMP3, ENC1, ENG, ENO1, ENPP1, ERCC1, ESM1, ETHE1, ETV1, EVA1A, EVA1B, F2R, FAAP20, FAM114A1, FAM174C, FAM20C, FAM229B, FAM89B, FAP, FBLN1, FBLN2, FBLN5, FBN1, FCGRT, FGFR1, FGL2, FHL2, FHL3, FIBP, FKBP10, FKBP11, FKBP14, FKBP1A, FKBP7, FKBP9, FLRT2, FMOD, FN1, FNDC1, FOXS1, FRMD6, FSCN1, FSTL1, FSTL3, FTL, FUOM, FZD1, FZD8, GALK1, GANAB, GAP43, GAPDH, GAS7, GASK1B, GBP3, GGT5, GJB2, GLIS2, GLT8D1, GLT8D2, GNG11, GOLM1, GPC1, GPC3, GPX4, GPX7, GPX8, GREM1, GRN, GSDMD, GSN, GSTO1, GSTP1, GTF3A, GUK1, HAS2, HCFC1R1, HDGFL3, HDLBP, HEXA, HEXB, HHIP, HIC1, HIKESHI, HM13, HMCN1, HOMER3, HSBP1, HSD11B1, HSPA1A, HSPA5, HSPG2, HTRA1, HTRA3, ID3, IDS, IFI16, IFI27, IFI27L2, IFI35, IFI44L, IFI6, IFITM3, IFNGR2, IFT20, IGFBP3, IGFBP4, IGFBP5, IGFBP6, IGFBP7, IKBIP, IL18BP, IL1R1, IL32, INAFM1, INHBA, INMT, INTS11, ISG15, ISLR, ISOC2, ITGA11, ITGB1BP1, ITGB5, ITGBL1, ITM2A, ITM2B, JCAD, JOSD2, JTB, KDELR1, KDELR2, KDELR3, KIAA0930, KIAA1217, KIAA1755, KRT10, LAMA2, LAMA4, LAMB1, LAMP5, LAYN, LEF1, LGALS1, LGALS3, LGALS3BP, LGALS9, LHFPL6, LIMA1, LIMS1, LMAN1, LMAN2, LMO7, LOX, LOXL1, LOXL2, LRP1, LRP3, LRPAP1, LRRC17, LSM7, LTBP2, LTBP3, LTBP4, LUM, LUZP1, LXN, LY6E, LY96, MAGED1, MANF, MAP1A, MAP2K2, MARCKS, MARVELD1, MATN3, MCRIP1, MCUB, MDFI, MDFIC, MDK, MESD, MEST, METTL26, METTL9, MFAP2, MFAP5, MGP, MICAL2, MIF, MINDY2, MMP11, MMP14, MMP2, MMP23B, MMP28, MOXD1, MPG, MPZL1, MRAS, MRC2, MRPL41, MRPL57, MTCH1, MTLN, MUC12, MVP, MXRA5, MXRA7, MXRA8, MYDGF, MYL12A, MYL12B, MYL6B, NAV1, NAXE, NBDY, NBL1, NCOA7, NCOR2, NDRG1, NECTIN2, NFIX, NGFR, NICOL1, NINJ2, NISCH, NME1, NNMT, NOP10, NOP53, NOX4, NPC2, NPDC1, NPM3, NR1H3, NR2F1, NREP, NRP2, NRXN2, NSD3, NTM, NUMBL, NUPR1, NXN, OAF, OLFML2B, OLFML3, OST4, OSTC, P3H1, P3H3, P3H4, P4HA1, P4HA3, P4HB, PALM, PAPSS2, PAXX, PCCA, PCOLCE, PCSK1N, PDGFC, PDGFRL, PDIA3, PDIA6, PDLIM2, PDLIM3, PDLIM4, PDLIM7, PDPN, PDXK, PEA15, PGAM1, PGK1, PGLS, PGM1, PGM2L1, PHLDA3, PHLDB1, PHPT1, PIEZO2, PKDCC, PKIB, PKM, PLA1A, PLAAT3, PLAAT4, PLAT, PLAUR, PLBD1, PLD3, PLEC, PLOD2, PLSCR4, PLTP, PLXDC2, PMAIP1, PMP22, PODN, PODNL1, POSTN, PPFIBP1, PPIB, PPIC, PRAF2, PRDX1, PRDX4, PRDX5, PRELID1, PRELP, PRICKLE1, PRRX1, PRRX2, PRSS23, PSMB1, PSMB9, PTCH1, PTGFRN, PTGIS, PTHLH, PTK7, PTN, PTPA, PTTG1IP, PXDN, PYCR1, RAB31, RAB32, RAB34, RAB3IL1, RABAC1, RACK1, RAI14, RALA, RAMP1, RARRES1, RARRES2, RBM3, RBP1, RBP4, RCN1, RCN3, RECQL, REX1BD, RFTN1, RGS3, RHBDD2, RHOD, RNASET2, RNF144A, RNF24, RRBP1, RTF2, RTL8A, RTL8C, RTRAF, RUNX1, RUNX2, S100A10, S100A11, S100A13, S100A16, S100A6, SAMD11, SCG5, SCRG1, SDF2L1, SEC13, SEC31A, SEC61A1, SEC61B, SEC61G, SELENOF, SELENOH, SELENOM, SELENON, SELENOS, SELENOW, SEM1, SEMA3C, SEPTIN11, SERF2, SERPINE1, SERPINE2, SERPINF1, SERPING1, SERPINH1, SF3B5, SFRP2, SFRP4, SGIP1, SH3BGRL3, SH3PXD2A, SHISA2, SHISA4, SHISA5, SIL1, SIRAL2, SLC16A3, SLC29A1, SLC38A10, SLC39A7, SLC44A1, SLC6A6, SMCO4, SMIM26, SMIM29, SMIM3, SNU13, SNX9, SPARC, SPATS2, SPATS2L, SPHK1, SPOCK1, SPON1, SPON2, SPTBN1, SQSTM1, SRM, SRPX2, SSC5D, SSPN, SSR2, SSR3, SSR4, ST3GAL4, STAT1, STAT2, STMN3, STMP1, STRA6, STX8, SUGCT, SULF1, SULF2, SUMO3, SURF4, SWI5, TAF10, TAFA5, TAGLN2, TAPBP, TAX1BP3, TCEAL9, TCF4, TCIM, TEN1, TENT5A, TFF3, TGFB1, TGFBI, TGM2, THBS2, THBS4, THSD4, THY1, THYN1, TIMM8B, TIMP1, TIMP2, TMED10, TMED3, TMED9, TMEM119, TMEM147, TMEM158, TMEM167A, TMEM176A, TMEM176B, TMEM179B, TMEM204, TMEM208, TMEM214, TMEM258, TMEM45A, TMEM54, TMEM91, TMEM98, TMSB10, TNC, TNFAIP6, TNFRSF12A, TNFSF13B, TNS3, TP53I3, TPBG, TPGS2, TPM4, TPT1, TRIR, TSHZ2, TSPAN2, TSPAN4, TSPAN9, TTC3, TUBA1A, TUBB, TUBB6, TYMP, UACA, UBE2E3, UBE2L6, UCHL1, UFD1, UNC5B, USP18, VAMP5, VAT1, VCAM1, VCAN, VEGFB, VGLL4, VKORC1, WARS1, WASHC3, WNT2, WNT5A, WWTR1, YIF1A, YIF1B, YIPF2, YIPF3, ZBTB20, ZCCHC24, ZEB1, ZFHX4, ZMAT3, ZNF428, ZNHIT1

Column: Table1.xlsx-Table_S9-Puram_HNSCC_CAF1
Genes (207): ACTA2, ACTN1, ADAMTS2, AEBP1, ANGPTL2, ANTXR1, ANXA5, AQP1, ARF4, ASPN, AXL, B4GALT1, BMP1, BPGM, C12orf75, C1QTNF6, C1orf198, C5orf15, CALD1, CALU, CAV1, CAVIN3, CCL2, CD59, CDC50A, CDH11, CHN1, CLEC11A, CLIC4, CNIH4, CNN3, COL12A1, COL1A1, COL1A2, COL3A1, COL5A1, COL5A2, COL6A1, COL6A2, COL6A3, CPE, CPXM1, CRABP2, CRISPLD2, CTHRC1, CTSK, CTTN, CXCL6, CXCL8, DDAH1, DKK3, DUSP14, ECM1, EDNRA, EPAS1, F2R, F2RL2, FADS1, FAM114A1, FAP, FBN1, FBXO32, FKBP10, FKBP9, FMOD, FN1, FNDC3B, FRMD6, GBP1, GEM, GGT5, GNAI1, GOLM1, GPM6B, GREM1, H1-0, HAPLN3, HAS2, HEPH, HIF1A, HSPB1, ID1, ID3, IER3IP1, IFI27, IFIT3, IFITM1, IGFBP3, IL1R1, IL24, ILK, INHBA, ITGA1, ITGA5, ITGB1, ITGB5, ITM2C, KCTD10, KDELR3, KIAA1217, LAMP5, LGALS1, LMCD1, LOXL2, LOXL3, LTBP1, LUM, LY6E, MARCKS, MFAP2, MMP1, MMP11, MMP19, MMP3, MRPL32, MRPS24, MYH9, MYL6, MYL9, MYO1B, NPTN, NREP, P3H1, P4HA2, PDLIM3, PDLIM7, PDPN, PGM3, PHLDA1, PHLDA2, PKIG, PLAT, PLAU, PLAUR, PLOD1, PLOD2, PON2, POSTN, PPIC, PRDM1, PRSS23, PTEN, PTK7, PTS, PXDN, RAB2A, RAB31, RABAC1, RAP1B, RARRES2, RCN1, RCN3, REEP3, RGS3, RHOC, RIN2, RRBP1, RSU1, S100A16, SDC4, SEC23A, SEC31A, SELENOM, SERPINE1, SERPINH1, SGCB, SGIP1, SLC39A6, SMIM3, SNAI2, SPARC, SPHK1, SPON2, SRPX2, STARD13, STC1, STEAP1, STEAP2, SULF1, SULF2, TAGLN, TCEAL9, TDO2, TGFBI, THBS2, THY1, TMEM263, TMEM45A, TNC, TNFAIP6, TNFRSF12A, TNFRSF21, TNFRSF6B, TPM1, TPM2, TPM4, TRIB2, TSKU, TWIST1, TWIST2, TWSG1, UBD, VCL, VMP1, WIPI1, WNT5A, YIF1A

Column: Table1.xlsx-Table_S9-Puram_HNSCC_CAF2
Genes (234): A2M, ABCA6, ABCA8, ABI3BP, ABLIM1, ACVR2A, ADAM33, ADAMTS1, ADH1B, ADH5, ADIRF, AGT, AKAP12, AKR1C3, ALDH1A1, ALDH2, ANG, ANGPTL1, APOD, APP, ARHGAP10, ASS1, BCL6, BDH2, BMP4, BRD2, BTF3, BTG2, C3, C7, CAB39L, CALCOCO1, CAPN6, CBLB, CCDC80, CCN1, CCN2, CCN5, CD302, CD34, CDC42EP4, CDKN1A, CDO1, CEBPD, CFD, CFH, CHRDL1, CILP, CLU, COL14A1, COL15A1, CPED1, CPQ, CRTAP, CST3, CTSF, CXCL12, CXCL14, CYBRD1, CYP27A1, DDAH2, DDIT3, DDX39B, DHRS3, DPT, EBF1, EBF2, ECHDC2, EDNRB, EFEMP1, EGFR, EIF1B, ENPP2, EPB41L2, ESD, F10, FAM13C, FAXDC2, FBLN1, FBLN2, FBLN5, FCGRT, FGF7, FGL2, FHL1, FIBIN, FMO2, FOS, FOSB, FOXO3, FXYD6, GABARAPL1, GADD45B, GALNT16, GAS6, GPC3, GPNMB, GPX3, GSN, GSTM2, GSTM5, HSD17B11, HSPA1B, HSPB6, HSPB8, IER2, IGF1, IGFBP5, IGFBP6, IL11RA, IL6ST, INMT, IQCN, ITIH5, ITM2A, ITM2B, JADE1, JUN, JUNB, KLF4, LAMA2, LAMB2, LDAF1, LEPR, LGALS3, LHFPL6, LRP1, LTBP4, MAMDC2, MAP1LC3C, MATN2, MFAP4, MFAP5, MGP, MGST1, MOB3B, MT1A, MT1E, MT1M, MT1X, MTUS1, MYC, MYOC, NDRG2, NFIA, NFIB, NFKBIZ, NID1, NPDC1, NR4A1, NT5E, NTRK2, NXF1, OGN, OLFML3, PCDHGC3, PDGFD, PDGFRA, PDGFRL, PDK4, PI16, PID1, PLA2G2A, PLAC9, PLAGL1, PLBD1, PLPP1, PLPP3, PLSCR4, PLTP, PODN, PPP1R10, PPP1R15A, PRELP, PRNP, PROS1, PTGDS, RAMP2, RARRES1, RASD1, RBMS3, RECK, RNASE4, RND3, RPL10A, RPL13A, RPL14, RPL22, RPS4Y1, SAMHD1, SCARA5, SCPEP1, SDC2, SELENBP1, SELENOP, SERINC1, SERPINA3, SESN1, SFRP1, SGCE, SLC19A2, SLC40A1, SLIT3, SLPI, SMOC2, SOCS3, SOD3, SPARCL1, SPART, SPTBN1, SRPX, STOM, SYNPO2, TCEA3, TFPI, TGFBR2, TGFBR3, THBS4, TIMP3, TMEM176A, TMT1A, TNFAIP2, TNS2, TNXB, TPPP3, TRIP10, VAT1, VEGFD, VIM, VIT, ZBTB16, ZFAND5, ZFP36, ZNF460

Column: Table1.xlsx-Table_S9-Qian_PanCancer_C7_MYH11_myofibroblast
Genes (40): ACTA2, ACTG2, ADIRF, BCAM, C12orf75, CASQ2, CAV1, CAV2, CNN1, CRIP2, CRYAB, CSRP1, CSRP2, DSTN, ECRG4, FHL5, FLNA, KCNA5, KCNMB1, LMOD1, MCAM, MYH11, MYL9, MYLK, NRGN, NTRK2, NTRK3, PLN, PPP1R14A, PTP4A3, RCAN2, RERGL, SH3BGRL, SNCG, SORBS2, TAGLN, TINAGL1, TPM1, TPM2, TSC22D1

Column: Table1.xlsx-Table_S9-Qian_PanCancer_C8_RGS5_pericytes
Genes (38): ADAP2, ADGRF5, ANGPT2, APOLD1, ARHGAP15, ARHGDIB, CCDC102B, CD36, CDH6, COL18A1, COL4A1, COL4A2, COL5A3, COX4I2, COXFA4L2, EPS8, ESAM, FAM162B, GJA4, GJC1, GUCY1A2, HIGD1B, IGFBP7, ITGA1, KCNJ8, LHFPL6, MCAM, MEF2C, MYO1B, NOTCH3, NR2F2, PDGFRB, PLXDC1, PPP1R14A, RGS5, SEPTIN4, TINAGL1, UACA

Column: Table1.xlsx-Table_S9-Qian_PanCancer_C9_CFD_adipogenic
Genes (40): ADH1B, APOD, C1R, CCDC80, CCN5, CFD, CLU, CXCL12, DCN, DPT, EFEMP1, FBLN1, FBLN2, FBLN5, FBN1, FSTL1, GPC3, GPNMB, GPX3, GSN, IGFBP6, ITM2A, LTBP4, LUM, MFAP4, MFAP5, MGP, MGST1, PCOLCE2, PI16, PLAC9, PLPP3, PRELP, S100A4, SERPINF1, SFRP1, SFRP2, SRPX, SVEP1, TNXB

Column: Table1.xlsx-Table_S9-Qian_PanCancer_C10_COMP_CAF
Genes (40): AEBP1, ANTXR1, BGN, CDH11, COL10A1, COL11A1, COL12A1, COL1A1, COL1A2, COL3A1, COL5A1, COL5A2, COL6A3, COL8A1, COMP, CTHRC1, CTSB, CTSK, FAP, FN1, GJB2, HOPX, INHBA, MMP11, MMP14, MXRA5, P4HB, PLAU, POSTN, RAB31, RCN3, SERPINH1, SFRP2, SFRP4, SPARC, SULF1, TGFBI, THBS2, THY1, VCAN

Column: Table1.xlsx-Table_S9-Qian_PanCancer_C11_SERPINE1_CAF
Genes (40): ABL2, ALDH1A3, ANGPTL4, ANKRD28, APOE, ATF3, C3, CCDC80, CCN1, CFI, CLDN1, COL1A1, COL1A2, COL3A1, CPXM1, CRABP2, DCBLD2, DES, EGFL6, ERRFI1, IGF1, IGFBP2, KLF6, KRT8, LXN, MEST, MT1E, NFATC2, NNMT, OSR1, PTGDS, PTGIS, RARRES1, RGS4, SAT1, SERINC5, SERPINE1, SLC12A8, SPARC, WT1

Column: Table1.xlsx-Table_S9-Wang_PRAD_APPCAF
Genes (20): CDH11, COL10A1, COL5A1, COL8A1, COMP, CTHRC1, CXCL14, DPT, IGFBP3, ITGBL1, LOXL1, LTBP2, MARCKS, MXRA8, POSTN, RGS5, SFRP4, SULF1, THBS2, VCAN

Column: Table1.xlsx-Table_S9-Wirka_Atherosclerosis_Fibroblast_1
Genes (99): ABCA6, ABCA8, ADH1B, APOD, BICC1, BTG2, C1R, C1S, C3, C7, CCDC80, CCL19, CCL2, CCN1, CCN2, CCN5, CEBPD, CES1, CFD, CFH, COL1A2, COL6A2, CP, CRISPLD2, CXCL12, CXCL14, CYBRD1, CYGB, DCN, DPT, EFEMP1, EGR1, EMP1, EPHX1, FBLN1, FBLN2, FBLN5, FGF7, FIBIN, FMO2, FSTL1, GPC3, GPX3, GSN, HP, HTRA3, IGF1, IGF2, IGFBP4, IGFBP6, INMT, ITM2A, LEPR, LRP1, LTBP4, LUM, MFAP4, MFAP5, MGP, MGST1, MMP2, MT1A, MT1E, MT1M, MT1X, MT2A, MYOC, NNMT, NR4A1, NUPR1, OLFML3, PCOLCE, PI16, PLA2G2A, PLIN2, PODN, PRELP, PTGDS, PTN, PTPRS, PTX3, QSOX1, RARRES1, RARRES2, SCARA5, SERPINF1, SERPING1, SFRP1, SFRP2, SOD2, SRPX, TAC1, THBS1, TIMP1, TIMP3, TNXB, UAP1, VIT, ZFP36

Column: Table1.xlsx-Table_S9-Wirka_Atherosclerosis_Fibroblast_2
Genes (99): ABI3BP, AEBP1, AGT, AKAP12, AKR1C1, ANXA5, ASPN, BGN, C1QTNF3, C1R, C1S, CCDC80, CCL2, CCN1, CCN2, CCN5, CD9, CFH, CHPF, CLU, COL14A1, COL1A1, COL1A2, COL3A1, COL6A1, COL6A2, COMP, CPE, CPQ, CRISPLD1, CRTAC1, CTSF, DAAM1, DCN, DKK3, DPT, ECM1, EFEMP1, EFEMP2, ELN, F2R, FBLN1, FBLN2, FBLN5, FGL2, FHL1, FHL2, FIBIN, FMOD, FN1, FRZB, FSTL1, FXYD1, GAP43, GOLIM4, GSN, IGFBP6, IGFBP7, ISLR, ITGBL1, LOXL1, LTBP1, LTBP2, LTBP4, LUM, MATN2, MFAP4, MFAP5, MGP, MMP2, MMP23B, MXRA8, NBL1, NTN4, NUCB2, OGN, OMD, PCOLCE, PCOLCE2, PDLIM3, PI16, PLAC9, PMP22, PPIC, PRELP, RBMS3, RCN3, RGS3, S100A6, SDC2, SERPINE2, SERPINF1, SFRP4, SPARC, SSPN, TIMP1, TIMP3, TNFAIP6, VCAN

Column: Table1.xlsx-Table_S9-Wirka_Atherosclerosis_Fibromyocyte
Genes (99): ADH1B, ADI1, ADIRF, AEBP1, AGT, ASPN, BGN, C12orf75, CALD1, CCDC3, CCN2, CCN5, CD151, CD9, CDH11, CFH, CLU, COL18A1, COL1A1, COL1A2, COL21A1, COL4A2, COL6A1, COL6A2, COL8A1, COXFA4L2, CPE, CPXM2, CRIP1, CRIP2, CRYAB, CTHRC1, CYB5R3, DKK3, DSTN, ECRG4, EDIL3, EFEMP1, ELN, FBLIM1, FBXO32, FHL1, FLNA, FMOD, FN1, FRZB, FXYD1, GAS6, HCFC1R1, HSPB1, IGFBP2, IGFBP7, ITGA10, ITGA8, ITGB1, KRT18, KRT8, LGALS1, LTBP1, LTBP2, MAOB, MFAP4, MFGE8, MGP, MYH10, MYH11, MYL9, OGN, PDLIM3, PFN2, PLN, PLS3, PPP1R14A, PRELP, PRSS23, RAMP1, RGS5, RPS27L, S100A4, S100A6, SERPINE1, SFRP4, SGCA, SLC14A1, SLPI, SMOC2, SOD3, SPARC, SPINT2, SUGCT, TAGLN, TGM2, THBS2, TIMP1, TNFRSF11B, TPM2, TSC22D1, VCAM1, VCAN

Column: Table1.xlsx-Table_S9-Wirka_Atherosclerosis_Macrophage
Genes (100): AIF1, ALOX5AP, ARPC3, ARRB2, BLVRB, C1QA, C1QB, C1QC, C1orf162, C3AR1, C5AR1, CCL18, CCL3, CCL3L3, CCL4, CCL4L2, CD14, CD163, CD68, CD74, CD83, CD86, CKLF, CLEC7A, CREM, CSF1R, CTSB, CTSS, CTSZ, CXCL16, CXCL3, CXCL8, CYBA, CYBB, CYRIB, F13A1, FCER1G, FCGBP, FCGR1A, FCGR2A, FCGR2B, FCGR3A, FCGRT, FOLR2, FPR1, FTH1, FTL, GPR34, GPX1, HCST, HLA-DMA, HLA-DMB, HLA-DPA1, HLA-DPB1, HLA-DQA1, HLA-DQB1, HLA-DRA, HLA-DRB1, IER3, IL1B, ITGB2, LAPTM5, LGMN, LST1, LY96, LYVE1, LYZ, MAFB, MARCO, MNDA, MRC1, MS4A4A, MS4A6A, MS4A7, MSR1, NPC2, PLAUR, PLTP, PTPRE, RGS1, RGS10, RGS2, RNASE1, RNASE6, RNASET2, RNF149, S100A9, SAT1, SELENOP, SLCO2B1, SPI1, SRGN, STAB1, TGFBI, THEMIS2, TYMP, TYROBP, VAMP8, VMO1, VSIG4

Column: Table1.xlsx-Table_S9-Wirka_Atherosclerosis_Pericyte_1
Genes (99): A2M, ACTA2, ACTN4, ADAMTS1, ADAMTS4, AGT, ANGPT2, AOC3, APOE, ARID5A, ARID5B, ATF3, C11orf96, CALD1, CAV1, CAV2, CCL19, CCL2, CCL21, CCL8, CCN1, CCN2, CD36, CD44, CEBPD, CITED2, CNN1, CNN3, CPE, CRIM1, CSRP1, CXCL12, DEGS1, DEPP1, DNAJB4, ECRG4, EGR1, EPS8, ESAM, FABP4, FABP5, FGF7, FHL2, FHL5, FILIP1L, GEM, GGT5, GJA4, HES1, HSPB6, ID3, ID4, IGFBP5, INPP4B, ISYNA1, ITGB1, LGI4, LHFPL6, MAP1B, MRGPRF, MT1A, MT1E, MT1M, MT2A, MYC, MYL9, MYLK, NEXN, NOTCH3, NR2F2, NR4A1, PARM1, PCSK7, PHLDA1, PTGER1, PTK2, REM1, RGS16, RGS5, SERPINE1, SMOC2, SOCS3, SOD3, SSTR2, STEAP4, SYNPO2, SYTL2, TAGLN, TCIM, TGFB3, TGFBI, THBS1, TIMP3, TINAGL1, TM4SF1, TPM1, TPPP3, VASN, ZFP36

Column: Table1.xlsx-Table_S9-Wirka_Atherosclerosis_Pericyte_2
Genes (97): ACTA2, ACTG2, ACTN4, ADIRF, AGT, AK1, AKAP1, AOC3, ARPC1A, BCAM, C11orf96, C12orf75, C1QTNF1, CALD1, CASQ2, CAV1, CAV2, CAVIN3, CCDC3, CNN1, COL18A1, COX4I2, COX7A1, COXFA4, COXFA4L2, CSRP1, CSRP2, DES, DSTN, EDNRA, FABP4, FILIP1L, GEM, GJA4, GPRC5C, GUCY1A1, HCFC1R1, HES4, ID3, ID4, IGFBP5, ISYNA1, ITGA7, KANK2, KCNAB1, KCNMB1, KLHL23, LBH, LMOD1, MAP1B, MAP3K7CL, MCAM, MFGE8, MGST3, MRGPRF, MTHFD2, MYH11, MYL6, MYL9, MYLK, NET1, NOTCH3, NRGN, NTN4, NTRK2, NUDT4, OAZ2, PCSK7, PDK4, PGF, PHLDA2, PLAC9, PLN, PPP1R12A, PPP1R14A, PRPH, PTK2, PTP4A3, RBPMS2, RCAN2, RERGL, RGS5, SELENOM, SEPTIN4, SERPINI1, SMOC2, SNCG, SOD3, SORBS2, SPARCL1, TAGLN, TINAGL1, TOB1, TPM1, TPM2, TSC22D1, UBA2

Column: Table1.xlsx-Table_S9-Wirka_Atherosclerosis_SMC
Genes (98): ACTA2, ACTC1, ACTG2, ACTN1, ADI1, ADIRF, ALDH1B1, AOPEP, ASPN, BEX3, C12orf75, CALD1, CASQ2, CAV1, CAVIN3, CCDC3, CD151, CNN1, COL18A1, COXFA4, CPE, CRIP1, CRIP2, CRYAB, CSRP1, CSRP2, DES, DKK3, DSTN, EFHD1, ELN, FBLIM1, FBXO32, FHL1, FLNA, FRZB, FXYD1, HACD1, HCFC1R1, HSPB1, HSPB6, HSPB7, IGFBP2, IGFBP7, ILK, ITGA8, KCNA5, KCNMB1, LDOC1, LMOD1, LPP, MAOB, MAP1B, MCAM, MFAP4, MFGE8, MGST3, MSRB3, MYH10, MYH11, MYL6, MYL9, MYLK, NEXN, OGN, PALLD, PDLIM3, PDLIM7, PFN2, PKIG, PLN, PLS3, PPP1R12B, PPP1R14A, RAMP1, RCAN2, RGS5, SBSPON, SELENOM, SELENOW, SGCA, SLC25A4, SMOC2, SMTN, SOD3, SORBS2, SPEG, SPINT2, SVIL, SYNPO2, TAGLN, TCEAL4, TGFB1I1, TNS1, TPM1, TPM2, VIM, WFDC1

Column: Table1.xlsx-Table_S9-Wong_PRAD_cribriform_c13_0_SMC
Genes (23): ARHGDIB, BGN, CALD1, COX4I2, COXFA4L2, CST3, EPHX1, FXYD6, GAS6, IFITM3, IGFBP2, LGALS3BP, LHFPL6, MT-CO3, MT-ND1, MT-ND2, MT-ND3, NOTCH3, PDGFRB, PPIB, RGS5, SEPTIN7, SPARC

Column: Table1.xlsx-Table_S9-Wong_PRAD_cribriform_c13_1_SMC
Genes (32): ATF3, BTG2, CDKN1A, DNAJB1, DNAJB4, DUSP1, DYNLL1, EGR1, FOS, HERPUD1, HSP90AA1, HSPA1A, HSPA1B, HSPA8, HSPB1, IER2, JUN, JUNB, MAFF, MT1A, MTHFD2, NR4A1, PHLDA1, PPP1R15A, RASL11A, RGS16, RHOB, SERPINH1, SERTAD1, TUBA1A, UBB, ZFAND5

Column: Table1.xlsx-Table_S9-Wong_PRAD_cribriform_c13_2_SMC
Genes (76): ACTA2, ACTN1, ACTN4, ADIRF, ANAPC16, AOC3, ARPC1A, ATP5PO, BCAM, CAV1, CAVIN3, CCDC107, CCDC3, CNN1, COX5B, COX7C, COXFA4, CPM, CRIP1, CRIP2, CSRP1, CSRP2, DSTN, FKBP5, FLNA, FRZB, GPRC5C, GUK1, HCFC1R1, HES4, HOPX, HSPB8, LBH, LMOD1, LTBP1, MAP3K20, MAPRE2, MCAM, MGST3, MSRB3, MT-CO1, MT-CYB, MT-ND5, MUSTN1, MYH11, MYL6, MYL9, MYLK, NET1, NUDT4, PCP4, PFN1, PHLDA2, PLN, PTP4A3, RAMP1, RERGL, RGCC, ROCK1, SELENOM, SELENOW, SOD3, SORBS2, SPARCL1, SYNE2, TAGLN, TBC1D1, TMEM38B, TPM1, TPM2, UQCR11, UQCRB, UTRN, WDR1, WFDC1, ZYX

Column: Table1.xlsx-Table_S9-Wong_PRAD_cribriform_c13_3_SMC
Genes (170): A2M, ADAMTS1, ADAMTS4, AEBP1, AKAP12, ANKRD10, ARIH1, ARL6IP1, ASXL1, ATF3, BCL3, BHLHE40, BPTF, BRD2, C11orf96, C1S, CAMK2N1, CAPNS1, CCL2, CCNL1, CD81, CDK2AP1, CDKN1A, CEBPB, CEBPD, CHD1, CHSY1, CLEC3B, CLIC4, COL18A1, COL1A1, COL1A2, COL3A1, COL4A1, COL4A2, COL6A2, COL6A3, CRISPLD2, CSNK1E, CSRNP1, CTSL, DCN, DDX21, DDX3X, DDX5, DNAJA1, EDNRB, EGR1, EIF4A1, EIF4A3, EIF4G2, EIF5, ELOC, EMP1, EPAS1, ETS2, FOSB, FOSL2, FSTL1, FUS, GEM, GNAI2, GNAS, GNB1, GUCY1A2, H1-10, H2AX, H2AZ1, HES1, HGF, HIF1A, HLA-E, HNRNPAB, HNRNPD, HNRNPL, HNRNPU, HOOK2, ICAM1, ID3, ID4, IER2, IER3, IER5, IER5L, IFI16, IGFBP4, IL6ST, ING1, IRF1, JUNB, JUND, KLF10, KLF9, LAPTM4B, LDHA, LITAF, LTBP4, MAP1B, MAP1LC3B, MARCKS, MCL1, MIDN, MT2A, MXRA7, MYADM, NAMPT, NCK2, NCOA7, NFE2L2, NFIL3, NFKBIA, NFKBIZ, NHERF2, NID1, NOLC1, NR2F2, NR4A1, NR4A2, NR4A3, NRARP, NUCLEOLIN, NUFIP2, PABPN1, PLK2, PLSCR1, PMEPA1, PNRC1, PPP1R10, PPP1R15A, RBBP6, RHOQ, RND3, RRAS, RSRP1, SAMHD1, SERPING1, SERTAD1, SET, SFPQ, SLC2A3, SLC38A2, SOCS3, SOD2, SOX4, SPTBN1, SRRM2, SSTR2, STEAP4, SYNPO2, TGFB1, THBS1, TIMP1, TIMP2, TLE5, TMEM176A, TMSB10, TOP1, TRIM28, TUBA1B, TUBA1C, TUBB4B, UBE2S, UGCG, VASN, WTAP, YBX3, YWHAG, ZFP36, ZFP36L1, ZFP36L2

Column: Table1.xlsx-Table_S9-Wong_PRAD_cribriform_c13_4_SMC
Genes (27): AOPEP, CEBPD, CPE, ECRG4, FAU, GSTM1, HLA-C, IGFBP6, MGP, MICOS10, MRGPRF, PPDPF, RAMP1, RASD1, RBIS, RPL10A, RPL13, RPL21, RPL26, RPL3, RPL5, RPS23, RPS25, RPS7, RPS9, SEPTIN7, SSR3

Column: Table1.xlsx-Table_S9-Wong_PRAD_cribriform_c13_5_SMC
Genes (129): ANXA1, ARF6, ARHGDIB, ARHGEF1, BCAS2, BTG1, CACYBP, CCDC59, CCNH, CD2, CD37, CD3E, CD52, CD53, CD55, CD69, CD74, CD83, CHD2, CHMP1B, CORO1A, COTL1, CREM, CXCR4, CYBA, CYTIP, DDX3Y, DNAJB1, DUSP2, EEF1B2, ELF1, EML4, EVL, EZR, FAM177A1, FKBP4, FOXP1, FXYD5, GABARAPL1, HLA-B, HLA-DPA1, HLA-DPB1, HLA-DRB1, HLA-E, HMGB2, HSP90AA1, HSPA8, HSPD1, HSPE1, HSPH1, ID2, IDS, IER5, IL2RG, IL32, IL7R, JUND, KLF6, LAPTM5, LCP1, LEPROTL1, LRRFIP1, LSP1, MBNL1, MKNK2, NR4A2, PDCD4, PLAAT4, PPP1R2, PTPRC, PTPRCAP, RAC2, REL, RGCC, RGS1, RGS2, RHOH, RPL13, RPL13A, RPL18A, RPL28, RPL30, RPL39, RPLP1, RPLP2, RPS12, RPS14, RPS15A, RPS19, RPS2, RPS20, RPS21, RPS27, RPS27A, RPS28, RPS29, RPS3, RPSA, S100A10, SAMSN1, SARAF, SAT1, SELENOK, SH3BGRL3, SKIL, SLBP, SMAP2, SMCHD1, SPOCK2, SRGN, SRSF5, SRSF7, STIP1, STK17A, STK17B, STK4, TAGAP, TGFB1, TNFAIP3, TPM3, TUBA4A, UBA52, UBC, UBE2S, YPEL5, ZC3HAV1, ZFAND2A, ZFP36L2, ZNF331

Column: Table1.xlsx-Table_S9-Wong_PRAD_cribriform_c13_6_SMC
Genes (182): ACAN, ACTA2, ACTB, ACTG1, ACTG2, ACTN1, ADIRF, AK1, ANXA2, ANXA4, AOPEP, AQP1, ARL6IP5, BCAM, BMERB1, C12orf75, C1QTNF2, CALM1, CALM2, CALM3, CAMK2G, CARHSP1, CASQ2, CAVIN3, CCDC107, CCDC3, CCN1, CCN2, CCPG1, CD151, CD82, CD9, CDH13, CIAO2B, CLU, CNN1, COXFA4, CRIP1, CRIP2, CRYAB, CSDC2, CSRP1, CZIB, DBI, DKK3, DMPK, DSTN, DYNLT1, EDIL3, EID1, EMD, EMP2, EMP3, FABP3, FDFT1, FDPS, FHL1, FIBIN, FLNA, FN1, GADD45B, GPNMB, GPRC5C, GSTM1, HADH, HCFC1R1, HOXB2, HSPB6, HSPB7, HSPB8, ID1, IGSF8, ILK, ISLR, ITGA8, ITIH3, KAZALD1, KCNAB1, KCNMA1, KCNMB1, LDOC1, LGALS1, LGALS3, LIMCH1, LIMS2, LMNA, LMOD1, LPP, LTBP1, MCAM, MFAP4, MFGE8, MGP, MGST3, MICOS10, MICOS13, MOB2, MSRB3, MT1E, MT1M, MT1X, MYH11, MYL6, MYL9, NBPF14, NDFIP1, NET1, NEXN, NINJ1, NNMT, NOL3, NPNT, NTRK2, NUPR1, OST4, P2RX1, PABIR1, PCP4, PDLIM3, PDLIM5, PDLIM7, PFKP, PFN1, PHYH, PKM, PLN, PLP2, PLS3, PPDPF, PPP1R14A, PPP1R3C, PRDX1, PRPH, PTGIR, PTN, PTP4A1, RAB13, RALY, RAMP1, RASL12, RBIS, RERGL, RHOA, S100A10, S100A11, S100A6, SBSPON, SELENOM, SEPTIN7, SERPINI1, SGCA, SLC25A4, SLC38A1, SMIM10, SMTN, SNCG, SOD3, SORBS2, SORT1, SPARCL1, SPEG, SPRYD3, STK38L, SULF1, SUSD5, SVIL, SYNM, TAGLN, TBC1D1, TGM2, TMEM14A, TMEM181, TNC, TPM1, TPM2, TSC22D3, TSPO, VIM, WDR1, YWHAH, ZFHX3, ZFYVE21
